Paper: PMC6356731
Source: Rummagene, which extracts columns of genes from supplementary tables. Genes are given as human symbols even where the study used another organism, and not in the table's order.

Column: cancers-11-00011.nxml--Gene_Alteration
Caption: actionable by an experimental drug. Pharmacologically tractable aberrations were found across all hematological malignancies (**Table 2**)  Genomic alterations and examples of potential targeted (either on- or off- label) therapeuticABL1/2APCARID1AASXL1ATMBCL2BRAFBRCA2BRIP1BTKCCND2CD274CD79BCDK4CDKN2A/BCSF1RCXCR4DNMT3AEP300ERBB4EZH2FGFR3FLT3FLT4GNASIDH1IDH/2IGF1RJAK1JAK2KITKRASMAP2K1MAP3K14MLLMSH2MSH6MYCMYD88NF1/2NRASPALB2PDCD1LG2PIK3CAPIK3R1PTCH1PTENPTPN11RETRUNX1STAT3STK11TET2TP53VHLXPO1
Genes (22): ARID1A, ASXL1, BRIP1, KMT2A, MYC, MYD88, NRAS, PALB2, PDCD1LG2, PIK3CA, PIK3R1, PTCH1, PTEN, PTPN11, RET, RUNX1, STAT3, STK11, TET2, TP53, VHL, XPO1
